Paper: PMC13504578
Source: Rummagene, which extracts columns of genes from supplementary tables. Genes are given as human symbols even where the study used another organism, and not in the table's order.

Column: ADVS-9999-e77353-s001.xlsx-sheet1-Supplementary_table_S15_List_of_CMB-associated_genes_Down_means_negative_correlation_Up_means_positive_correlation; ADVS-13-e77353-s003.xlsx-sheet1-Supplementary_table_S15_List_of_CMB-associated_genes_Down_means_negative_correlation_Up_means_positive_correlation
Genes (123): CYREN RANBP1 SNRPA RNF43 L3MBTL2 KDM2B GTF3C2 STOX1 ACTMAP NFE2L3 HNRNPUL1 CDC45 LIG1 VPS54 COIL CENPO CCNB2 FANCI LAS1L STARD7 TMEM164 BUB1 TICRR SMYD5 HSP90B1 ATAD5 FASTKD5 CDAN1 ZNF280C RAD51 CCNJ TRIM25 MSH6 DEXI CDC25A MDH2 RBM10 RBMX SMARCB1 HNRNPU TRA2B STK35 BCO1 EZH2 RFFL CCDC138 MCM10 CDCA3 POLE TIMELESS NCOA5 WBP11 CIAO1 GINS1 SP2 TFAM RRM2 PSME1 SNRPG EFTUD2 BLM RCN1 ZNF200 RBM14 PSRC1 APOL6 LCLAT1 EDRF1 SUV39H1 HACD3 GABPB1 TMEM177 FAAP24 DNMT3B GINS2 ZCCHC8 MSH2 DLG3 SRSF3 DBI ZMYND8 LMNB1 TRIM24 LIG3 E2F6 GXYLT1 UGDH HROB BUB1B DHX57 BEND3 KAT2A HAUS8 SUV39H2 MCM8 CSTF2 PATZ1 TUBGCP4 ZNF180 TMEM37 SRSF7 MYBL2 SRSF1 TIMCC TMEM185B TEX261 PHB2 GPI DBF4B MTMR4 IREB2 MCM7 MLEC WDCP BRCA1 RNF34 SFXN5 TRIM59 NCAPD2 CDCA7 TCF20 HELLS HMGB3

Column: ADVS-9999-e77353-s001.xlsx-sheet1-Unnamed_2; ADVS-13-e77353-s003.xlsx-sheet1-Unnamed_2
Genes (148): ZDHHC18 GBP2 MOB3A C14orf132 TIPE2 CA11 DAPK3 CRIP2 CDKN2D EMP3 CD81 PIK3CD EVI5L KCNE4 INKA1 GLIPR2 JAG2 MAP1B CLIP3 VEGFB CCL5 CAVIN1 VKORC1 PDZD4 ZFP36L1 MN1 CCDC42 LIX1L PLEKHO1 RBMS1 BLVRA BAHCC1 RRAS2 TMEM268 SPSB1 DNAJC4 MICALL1 SYNC C11orf68 UBXN6 HCFC1R1 FNBP1 LAG3 LTBP3 PTMS TCEAL3 SIPA1 NAB2 COPZ2 FAM228B NFIC SGCA IQCJ-SCHIP1 LHFPL6 LSP1 MAF PHLDA3 KCTD11 MAP7D1 AHDC1 C1R TGFB1 ACAP1 TMEM134 IFI44L GPX4 PLEKHM2 SRR IFI6 PCDH7 PRAM1 IFI27L2 JUNB AZIN2 ZBTB17 TMEM91 SLC25A28 DNAAF9 PKD1 TERF2IP ARHGEF25 RILPL1 EID3 FAM20C MAGEE1 TYMP KRABD3 LRRN2 ARHGAP22 CNOT12 CTSF NCS1 FLNA TMCC2 SH3BP1 VAMP2 ATP8B2 PDLIM3 SLC12A4 EHBP1L1 FSTL3 KLHL21 LDB1 APC2 AOC3 PRXL2C NXN TCEAL4 CDC42EP3 CNN2 IRF2BPL TRIM22 HSPB7 SCN2B RTL8B PLEKHH3 MDFIC DUXB TEF DOK2 PPP1R18 GAS2L1 HSPB1 FLYWCH1 DNAJC18 GPC1 JUN ARL2 SORBS3 IL17B ZBTB4 DRAP1 EVL RAB12 MXRA7 PELI3 DACT3 ORAI3 PRMT2 PAQR7 PDLIM4 TMEM200B ULK1 ARHGAP30 ATP5MGL TCEA2 WWC3 SFRP2

Column: ADVS-9999-e77353-s001.xlsx-sheet1-Unnamed_4; ADVS-13-e77353-s003.xlsx-sheet1-Unnamed_4
Genes (133): CCR4 PDE6G CD81 SLAMF1 CORO6 LCP1 CD33 RPL34 ITGAL TIGIT CD3G PPM1K SLA2 PHLDA3 C19orf38 HSPB1 SH2D1A ARHGAP15 MAP4K1 CCL5 PYHIN1 CTSF CHRM2 LST1 TERF2IP IL18BP TRIM22 PPP1R18 GNG8 LSP1 APOL3 TMEM91 PDLIM4 TYMP CLECL1 CD247 ITGA5 PLA2G2D TIPE2 C14orf132 PER1 GNGT2 DRAP1 RNH1 STAT4 EIF5AL1 SPI1 SIRPG TMEM255A STX11 PGAM4 LILRA4 PGR BORCS6 IFI44L CRTAM NR3C1 RGS10 MYO1G VAMP2 DUXB GM2A RAB33A FAS ZBTB32 EVL GZMK CLEC2D TYROBP TRAT1 IGSF6 CYP1B1 CLEC17A VKORC1 CD82 TRPC1 LY86 CORO1A POTEM ATCAY MOB2 NCKAP1L PRAM1 RPL24 ARHGAP30 ZFP36L1 ACAP1 CD3E DOK2 GPR174 LY96 PKD2L2 FRRS1L SP110 LPXN CD1C ITGB2 KLRC4-KLRK1 ADCYAP1 RPL39 MAP7D1 ATP5MGL DEF6 CD27 BIN2 RAB12 THEMIS ITK TMEM134 CYTIP P2RY10 TNFAIP8 PTCRA SIPA1 THAP3 CAMK2A ABCD2 SLC15A3 FRG1 VIP CD52 LIX1L TESPA1 C1QA CD1D IL10RA CD96 AZIN2 INKA1 CD40 CTSW ARHGAP9 GMFG

Column: ADVS-9999-e77353-s001.xlsx-sheet1-Unnamed_10; ADVS-13-e77353-s003.xlsx-sheet1-Unnamed_10
Genes (166): ARHGAP22 KRABD3 SYNC PELI3 DNAJC4 FSTL3 DAPK3 TMEM268 COPZ2 EVL CD81 PKD1 PHLDA3 CDC42EP3 PDZD4 KCNE4 NUMBL PDLIM3 BLVRA RSPO3 TCEA2 PRAM1 PPP1R12A SPSB1 IRF2BPL STAT2 VKORC1 NXN EHBP1L1 NTRK1 PDLIM4 RBMS1 TYMP ATP8B2 TCEAL4 MAP1B TIPE3 KCTD11 PCDH7 TMEM134 AZIN2 MAP7D1 ZFP36L1 DNAJC18 C1R TBC1D10A SGCA ULK1 ORAI3 UBXN6 IFI44L ASB2 TRIM22 GAS2L1 RNF180 DRAP1 SCN2B EID3 IFI27L2 PLEKHO1 TEF APC2 CTSF EVI5L CNOT12 SELENOM BOC SETBP1 TMEM200B LIX1L IL17B TMEM91 GRK4 MDFIC ZDHHC18 NAB2 PLEKHH3 MICALL1 ARHGAP30 DUXB LSP1 PPP1R18 RTL8B PKNOX2 MRGPRF CAVIN1 NFIC PAQR7 TCEAL3 MAPK10 ZBTB17 FNBP1 FAM20C NR3C1 DACT3 MSN VEGFB CNN2 NLGN2 C14orf132 IQCJ-SCHIP1 INKA1 EVC2 ARHGEF25 IFI6 SORBS3 CDKN2D TIPE2 CCDC42 HSD17B6 TMEM131L HUS1B SH3BP1 HCFC1R1 RILPL1 ATP5MGL WWC3 RGMA CASQ1 CLIP3 BAHCC1 SLC12A4 MAGEE1 PTPN14 ARHGAP23 PLEKHM2 BEND6 MN1 BACE1 PRXL2C MXRA7 FLNA MAF DNAAF9 HSPB7 CD1E FLYWCH1 LRRN2 SLC25A28 TMCC2 NFE2L1 RAB12 PLSCR4 ZBTB4 ACAP1 FAM228B LDB1 HSPB1 DOK2 JAG2 NCS1 GPR135 SLC6A16 TGFB1 GPC1 GBP2 SRR SFRP2 AHDC1 EVC GLIPR2 PRICKLE1 CA11 JUN VAMP2 TERF2IP

Column: ADVS-9999-e77353-s001.xlsx-sheet1-Unnamed_18; ADVS-13-e77353-s003.xlsx-sheet1-Unnamed_18
Genes (32): GINM1 STX8 ARL4D SIPA1 TRPC1 PAQR7 CLDN16 TOMM5 PHLDA3 MAF B3GNT9 RNH1 LIX1L ARLN EHD2 TEF TERF2IP DPYSL3 IPO4 CYP1B1 TCEAL6 ZBTB4 VAMP2 AHNAK2 MAP7D1 CLEC2B NKAPL INKA1 VEGFB NXN PPP1R18 TUSC1
